Gene lists read by software from the paper's tables and supplementary files (Rummagene). Names were converted to human gene symbols, whatever the organism studied; row order is not kept.

Genes (7): KRT1, KRT5, STAG3, STAG1, KRT3, KRT4, STAG2
Column: mmc1.docx-4-Anger_and_Aggression_Scale_Items

Paper: PMC11255570
